Source: Rummagene, which extracts columns of genes from supplementary tables. Genes are given as human symbols even where the study used another organism, and not in the table's order.

Genes (22): ATF2, BARD1, CALM1, FDFT1, HDAC3, HDAC7, HRAS, HSD17B7, ITPR2, LSS, MRE11, PLEKHA4, POLR2C, PPP3CB, RAC1, RAD51, RAF1, RAP1A, RELA, RPS6KB2, SMPD4, UBD
Column: pone.0181308.s002.docx-0-Gene_Symbol
Caption: genes in each pathway are shown in Table 2 and in more detail in **S2 Table**  Differentially expressed genes (DEGs) in IPA top 5 canonical pathways.Identity, expression ratio (Case/Control) and cellular functions of differentially expressed genes in the top 5 canonical pathways identified by IPA analysis of 455 DEGS (Table 3).(DOCX)  Click here for additional data file

Genes (365): ABCB10, ACSL3, ADAM19, ADARB1, ADPRHL1, ADSL, AGAP1, AGGF1, AKAP8, ALDH1A2, ALDOA, ALS2, AMFR, AMIGO1, ANKRD13D, ANKRD23, ANKRD46, ANKZF1, ANO5, ANXA3, ANXA7, APIP, ARF1, ARID1A, ARMC8, ARPC2, ASB11, ASB15, ASB2, ASB3, ATF2, ATG2B, ATP2C1, ATP6V0A2, AUP1, B3GALNT2, B4GALT4, BARD1, BCOR, BEND7, BIN3, BMPR1A, BNIP2, BTBD2, BTF3, BZW1, CALM3, CAMLG, CANX, CAPN3, CASP7, CBFB, CBLL1, CBX4, CCDC25, CCDC86, CCM2, CCNI, CCNT1, CCP110, CDC16, CDH15, CEP63, CEP85, CES2, CFH, CGRRF1, CISH, CLEC16A, CNTFR, COL16A1, CRCP, CSNK1G3, CTBP1, CXCL10, CXCL9, DAGLB, DAZAP1, DCLRE1C, DDRGK1, DDX19B, DDX21, DEDD, DENND4A, DENND4C, DEPTOR, DGAT1, DHX29, DHX30, DICER1, DNAJB12, DRG2, DUSP19, DYRK1A, DYRK2, E2F4, EBNA1BP2, EEF2K, EFCAB14, EIF2S2, EIF3A, EIF4ENIF1, EIF5B, ENSA, ENTREP3, EPHX4, ERI3, ESCO1, EXD2, EXOSC9, FAM133B, FBXL3, FBXO34, FBXO38, FBXO45, FBXO9, FBXW4, FDFT1, FEM1B, FLNC, FRS3, FYTTD1, GABBR1, GAS6, GBP2, GGH, GNL2, GNL3, GPS1, GSE1, GTF2IRD1, GTF2IRD2, HCFC2, HDAC3, HDAC7, HDLBP, HERC2, HEXIM1, HIPK3, HJV, HK1, HMGB1, HOMER3, HP1BP3, HRAS, HSD17B7, IFI6, IKZF5, INTS1, INTS10, INTS12, INTU, IREB2, ITPR2, JPH1, JSRP1, KCMF1, KCNK13, KCNK6, KDM2B, KDM3B, KIAA2013, KLHL22, KLHL38, KLHL8, KMT2C, KTN1, LARP1, LMOD3, LONRF2, LRFN3, LRRC40, LRRC49, LRRFIP1, LSM14A, LSS, LTBP4, LTN1, LY6E, MAFF, MAGT1, MAP4K5, MAPK6, MAPT, MATCAP1, MCFD2, MFF, MORC2, MORN4, MRE11, MRPL45, MSI2, MSRB3, MTF1, MTMR14, N4BP2L2, NBPF8, NCK1, NCKAP5L, NFIC, NIPA1, NIPA2, NLRP12, NNMT, NOP14, NR3C1, NUP205, NUP54, OGFRL1, ONECUT2, OPN3, OSBP, P4HB, PARP10, PARP6, PATL1, PCNP, PDCL3, PDXDC1, PEDS1-UBE2V1, PELI1, PFKM, PHF20, PHYH, PLEKHA4, POLR2C, PPFIBP1, PPM1A, PPM1G, PPP1CC, PPP3CB, PRAMEF13, PRICKLE1, PRKAA2, PRMT2, PRMT9, PRR4, PURB, QRICH1, R3HCC1, RAB37, RAC1, RAD23A, RAD51, RAF1, RAP1A, RAPGEFL1, RB1CC1, RBMX, RELA, REV3L, RFNG, RGS12, RGS9BP, RIOX2, RMDN3, RNASEH1, RNF126, RNF216, RNFT1, RNPS1, RPS6KB2, RPUSD4, RRM2B, RXRB, RYK, RYR1, S100PBP, SAMM50, SCN4A, SEC23A, SEMA3E, SERAC1, SERINC3, SETD2, SFMBT1, SGF29, SH3GLB2, SIAH1, SIL1, SLBP, SLC14A1, SLC35A3, SLC66A2, SMPD4, SON, SPATS2L, SPCS2, SPESP1, SPG21, SQOR, SRSF4, STAG1, STK25, STK40, SULF2, SVBP, SYF2, SYPL1, TACC2, TADA2B, TAF1D, TAF4, TBC1D9B, TBCB, TCEA3, TESK1, TFPI, THRA, TICAM1, TIMP1, TINF2, TJAP1, TMED2, TMEFF1, TMEM101, TMEM179B, TMEM185A, TMEM185B, TMEM25, TMEM91, TMUB1, TNFAIP2, TNNI2, TOR1AIP1, TRRAP, TRUB1, TSC22D3, UBAP1, UBD, UBE2G1, UBE2L6, UBR3, UBTD2, UBXN1, UCP3, USP24, USP49, USP53, UTP11, VCL, VIRMA, VPS29, VWA5A, XPOT, XRCC2, XRCC5, YIPF1, YRDC, YTHDC1, YY1, ZBED1, ZBED4, ZBTB47, ZCCHC7, ZFYVE26, ZMYM2, ZNF133, ZNF135, ZNF213, ZNF518B, ZNF544, ZNF562, ZNF598, ZZEF1
Column: pone.0181308.s001.xlsx-Sheet2-p_0_01_genes_Vit_D_batch
Caption: Complete listing of genes examined by Affymetrix array.Skeletal muscle gene expression results from over 21,000 probe sets included in the Affymetrix array. Linear regression analysis was performed to test the association between gene expression and statin tolerance following adjustment for vitamin D treatment status. Table includes gene identification, probe ID, gene expression ratio (Case/Control) and nominal P value for difference between statin intolerant and tolerant patients.(XLSX)  Click here for additional data file

Paper: PMC5542661
